Paper: PMC10037308
Source: Rummagene, which extracts columns of genes from supplementary tables. Genes are given as human symbols even where the study used another organism, and not in the table's order.

Column: fimmu-14-1135657.nxml--gene
Caption: missense, nonsense. Additionally, we discussed a possible connection between TMB and ICI scores ( **Table 1**)  The internal connection between ICI score and mutation loadCHD6BIRC6MXRA5F8PCNTPCLODNAH3FLG2KMT2CMUC17UBR4DNAH9
Genes (12): FLG2, F8, BIRC6, MUC17, MXRA5, CHD6, PCLO, DNAH9, UBR4, KMT2C, PCNT, DNAH3

Column: Table_1.xlsx-Sheet1-CD8A
Caption: The names of the repository/repositories and accession number(s) can be found in the article/ **Supplementary Material**  Click here for additional data file
Genes (118): APOL3, GPR171, SERPINE1, HLA-DPB1, HLA-DMA, CCL5, LAG3, GZMK, SH2D1A, KLK5, ITGA5, LCN2, GBP4, CXCR6, AIM2, CD3G, FST, KLHDC7B, ETV7, PTHLH, SLAMF9, CST7, TBC1D10C, TGFBI, RRAD, CD96, LCE3E, NPBWR1, PI3, CIITA, FASLG, CDA, LY6G6C, CD2, SLA2, APOE, SPRR2E, CDH13, GZMM, MMP3, SBSN, CXCL11, THBS2, KRT23, HLA-DOA, C2, ZNF683, UBD, PLA2G2D, CST6, LAMC2, CD52, CTSW, GBP5, BATF, ITGAL, POSTN, SPOCK2, AMIGO2, IFNG, SLAMF6, MMP9, G0S2, IL1B, PPP1R14C, CD3D, CD3E, COL12A1, CCL19, GLDC, PDCD1, AKR1C3, CXCL10, HLA-DMB, RAB38, INHBA, IL2RB, CEACAM7, F3, CD7, FKBP10, FN1, GZMA, PRF1, IL1A, HLA-DRA, APOC1, ACSL5, CXCL9, HLA-DRB5, SIT1, NKG7, MMP1, GZMH, KRT1, GBP1, AKR1C2, GZMB, CD74, MMP13, IL2RG, HLA-DQB1, HLA-DPA1, LCE3D, C1QA, MFAP5, HLA-DQA2, COL17A1, CXCR3, SCEL, DKK1, VEGFC, CCL4, MMP10, CXCL13, COL5A1, C1QB, LYZ
